Paper: PMC11829167
Gene lists read by software from the paper's tables and supplementary files (Rummagene). Names were converted to human gene symbols, whatever the organism studied; row order is not kept.

Column: NIHMS2048064-supplement-5.xlsx-A_All_Results_EUR-Unnamed_11
Genes (154): ABCA13, AGBL1, ANO10, ARB2A, ARID1B, ARL15, ASIC2, ASTN2, ATP8A2, AUTS2, B4GALNT4, BPTF, CACNA1C, CACNA1E, CACNA2D3, CACNB2, CADPS2, CALN1, CAMK1D, CCDC178, CDH13, CDH18, CDH22, CDH9, CHCHD3, CHRNA4, CIRSR, CNOT4, CNTN4, CNTN5, CNTNAP5, CPNE8, CSMD1, CTNNA3, CYP7B1, DCC, DGKB, DGKH, DLG2, DNAH11, DNAJB9, ELAVL2, EMCN, ERBB4, ESR1, ESRRG, ETV1, ETV6, EXD3, EYS, FARS2, FBH1, FOXP2, FTO, FURIN, GABRB1, GALNT13, GIGYF2, GNAO1, GPC5, GPC6, GPM6A, GRM5, GRM8, GTF2IRD1, HTT, IRF4, KCNIP4, KIF1A, KIRREL3, LDB2, LINGO1, LINGO2, LRMDA, LRP1B, LSAMP, LUZP2, MAGI1, MAGI2, MAML3, MARCHF1, MEGF11, METTL16, METTL9, MKRN1, MYT1, NAV3, NBAS, NCS1, NFIA, NKAIN2, NOS1, NPAS3, NRDC, NRXN1, NTM, NTRK3, NXPH1, NYAP2, OPA1, OPCML, OPN3, OSBP2, PACRG, PAX5, PCDH9, PCLO, PCYOX1L, PDE4B, PLCL2, PRKN, PTCH1, PTPRD, PTPRG, PTPRN2, RAPGEF4, RBFOX1, RERE, RIMS3, ROBO2, RSPH14, RSRC1, SAMD3, SAMD5, SETBP1, SFMBT2, SGCZ, SHANK2, SHISA6, SHISA9, SLC7A5, SMYD3, SNX29, SORCS3, SOX5, SOX6, SP4, ST8SIA1, TCF4, TENM2, TENM3, THSD7B, TMEM106B, TSPAN13, USH2A, ZBTB20, ZCCHC2, ZFHX3, ZFHX4, ZHX3, ZMIZ1, ZMYM4, ZMYND8, ZNF423

Column: NIHMS2048064-supplement-5.xlsx-B_All_Results_DIV-Unnamed_11
Genes (198): ABCA13, ACVR1B, ADAR, AGBL1, ARB2A, ARID1B, ASIC2, ASTN2, ATP2B2, AUTS2, B4GALNT4, BCL11B, BMERB1, BPTF, BRD3, CACNA1C, CACNA1E, CACNA2D3, CACNG2, CADPS2, CAMK1D, CDH13, CDH18, CDH22, CDH9, CHCHD3, CHRNA4, CIRSR, CNOT4, CNTN4, CNTN5, CNTNAP2, CNTNAP5, CREB5, CSMD1, CTNNA2, CTNNA3, CYP7B1, DAB1, DCC, DGKB, DGKH, DGKI, DLG2, DNAH11, DNAJB9, DPP10, EFS, EHHADH, ELAVL2, ELMO1, EMCN, ENOX1, ERBB4, ERC2, ESR1, ESRRG, ETV1, ETV5, FARS2, FHIT, FIBCD1, FOXP2, FTO, FURIN, GABRA6, GABRB1, GALNTL6, GNAO1, GPC5, GPC6, GPM6A, GRM5, GRM8, GTF2IRD1, HTT, IRF4, KCNIP4, KIF1A, KIRREL3, LDB2, LHFPL6, LINGO1, LINGO2, LRMDA, LRP1B, LRPPRC, LSAMP, LUZP2, MACROD2, MAGI2, MAML3, MAN1A2, MAP3K5, MARCHF1, MBNL1, MDGA1, MEGF11, METTL16, METTL9, MLLT10, MROH6, MYT1, NAV3, NBAS, NCS1, NFIA, NFIX, NKAIN2, NLGN1, NOS1, NPAS3, NRXN1, NTM, NTRK2, NTRK3, NXPH1, OPCML, OPN3, OSBP2, PALM, PCDH9, PCLO, PCSK2, PCYOX1L, PDE4B, PDS5A, PIPOX, PLCL2, PRDM11, PRKCB, PRKN, PTCH1, PTPRD, PTPRG, PTPRN2, RAPGEF4, RASGRP1, RBFOX1, RERE, RGS6, RIMS3, ROBO2, RPS6KA5, RSRC1, SAMD3, SAMD5, SDK1, SETBP1, SFMBT2, SGCZ, SGIP1, SHANK2, SHISA6, SHISA9, SKIL, SLC12A5, SLC44A5, SLC7A5, SMYD3, SNAP91, SNX24, SNX29, SORCS3, SOX5, SOX6, SP4, SP7, ST8SIA1, STK24, STPG2, TANK, TBC1D21, TCF4, TENM2, TENM3, THSD7B, TMEM106B, TMEM132B, TOX, TRIM29, TSC22D2, TSNARE1, TSPAN13, TTC39B, USH2A, ZBTB20, ZBTB7A, ZCCHC2, ZFHX3, ZFHX4, ZHX3, ZMIZ1, ZMYM4, ZMYND8, ZNF316, ZNF423, ZNF462

Column: NIHMS2048064-supplement-5.xlsx-C_Top_results-Unnamed_11
Genes (23): CHRNA4, DNAJB9, ESR1, FURIN, IRF4, KIF1A, KIRREL3, MAGI1, MAN1A2, MDGA1, METTL9, MKRN1, OPN3, OSBP2, PCYOX1L, RIMS3, RSPH14, SDK1, SETBP1, TTC39B, ZCCHC2, ZFHX3, ZHX3

Column: NIHMS2048064-supplement-6.xlsx-Table_S3A-ID
Genes (60): ALDH2, ALG5, AMZ1, AVL9, BLTP1, BRD3, CD40, CHRNA4, CIRSR, CKS2, COP1, CSE1L, CTTNBP2, CYP7B1, DCAF5, DCC, DLST, DOCK4, ELAVL4, FADS1, FANCL, FURIN, GOPC, GPX1, KDELR2, LIN28B, LRGUK, LRRK2, MAPK11, METTL9, MPHOSPH9, NDFIP2, NDST3, NPM1, NRDC, NTRK3, OPN3, PMFBP1, POFUT4, PSEN2, PTCH1, RAB27B, RABGAP1, RAPGEF4, SCAMP1, SDK1, SGCD, SORCS3, SP4, SPPL3, STK24, SUFU, TANK, THAP5, THRA, TMEM106B, UBE3B, ZDHHC5, ZNF445, ZNF804A

Column: NIHMS2048064-supplement-6.xlsx-Table_S3B-ID
Genes (10): CBR3, CDH13, CNNM2, FLOT2, NFXL1, PCMT1, PPP3CC, SLC25A12, TRMT61B, TSFM

Column: NIHMS2048064-supplement-7.xlsx-PsyOPS_Genes-gene
Genes (952): ABCA13, ABCA2, ABCC9, ABCD2, ABCG5, ACAN, ACSBG1, ACTN1, ADAM17, ADAMTS18, ADAMTS20, ADAR, ADARB2, ADCY2, ADGRA1, ADGRB1, ADGRL3, ADK, AFF3, AGAP2, AGBL4, AKAP5, AKAP6, AKT3, ALDOC, AMBRA1, AMT, AMZ1, ANAPC2, ANKHD1, ANKRD24, ANKRD63, AP1G1, APBA2, APBB3, APLNR, ARFGEF2, ARHGAP35, ARID1B, ARID5B, ARIH2, ASCL1, ASH2L, ASIC2, ASPM, ASTN1, ASTN2, ASXL1, ASXL3, ATCAY, ATF7, ATP13A5, ATP1B1, ATP2A2, ATP6V0A2, ATXN10, AUTS2, B3GAT1, B4GALNT1, B4GALNT4, B4GALT5, BANP, BAP1, BAZ2B, BCL11A, BFSP2, BHLHE22, BHLHE23, BMERB1, BPTF, BRAF, BRD1, BRINP2, BRINP3, BSN, BTBD18, C12orf76, C15orf62, C1orf141, C1orf216, C20orf204, C2orf80, C9orf72, CA8, CABP1, CACNA1C, CACNA1E, CACNA2D1, CACNA2D3, CACNB2, CACNB4, CACNG2, CACTIN, CADPS2, CALD1, CALN1, CALY, CAMK1D, CAMK4, CAMKK2, CARD11, CASKIN2, CASTOR2, CBLN1, CBX2, CBX8, CCDC88B, CCDC88C, CCNC, CCSER1, CD276, CDC23, CDC27, CDC42BPA, CDC42BPB, CDH10, CDH13, CDH22, CDH4, CDH7, CDH9, CDYL, CELF4, CELSR1, CEND1, CER1, CFAP90, CHADL, CHAF1A, CHD3, CHD6, CHD7, CHN1, CHN2, CHRM4, CHRNA4, CHRNB2, CHST1, CHST2, CIB2, CKAP5, CKB, CLCNKA, CLIP2, CLTC, CLUH, CLVS1, CMTR1, CNGB3, CNNM2, CNOT4, CNTN4, CNTN5, CNTNAP4, CNTNAP5, COL20A1, COL5A1, COP1, CPSF7, CRB1, CRB2, CREB1, CRHR1, CROCC2, CRTC2, CRYBA1, CRYGA, CRYGC, CRYGD, CRYGS, CRYM, CSE1L, CSMD1, CSNK1D, CTNND1, CTTNBP2, CYLD, CYP7B1, DAAM2, DAGLA, DAZL, DBH, DCAF5, DCC, DCDC1, DCTN2, DDB1, DDI2, DDX1, DEAF1, DENND1A, DENND4A, DENND4B, DGKB, DGKG, DGKH, DGKZ, DIDO1, DIPK2A, DISP2, DLC1, DLG2, DLGAP1, DLGAP3, DLL4, DLX1, DLX2, DMRTA2, DMTN, DNAH10, DNAH3, DNAH9, DNAJC13, DNAJC14, DNAJC5, DND1, DOCK10, DOCK4, DOCK9, DPP6, DRD2, DYNLT5, E2F7, ECEL1, EDNRB, EEF1A2, EEF2, EFHD1, EFNA3, EFNB3, EFR3A, EGR3, EHMT1, EIF3B, EIF3D, EIF4A3, EIF4B, EIF5B, ELAVL2, ELAVL4, ELFN1, ELN, ELP4, EMX2, ENO4, ENTPD2, ENTREP2, EP300, EPHA10, EPHA4, EPHA7, ERBB4, ESPL1, ESR1, ESR2, ESRRG, ETF1, ETFB, ETV1, ETV5, FADS2, FAF1, FAM120A, FAM131C, FAM163B, FAM168A, FAM184B, FAM193A, FAM222A, FANCC, FASN, FASTKD2, FBXL17, FBXO33, FBXO42, FBXW11, FEZF1, FGF17, FGFR1, FHAD1, FHIT, FLRT1, FMNL2, FNBP4, FOXJ1, FOXP1, FOXP2, FRG2B, FSD1, FURIN, GABBR1, GABBR2, GABRA1, GABRA4, GABRA6, GABRB1, GABRB2, GABRG2, GAL3ST1, GALNT13, GALNT17, GALR1, GAPVD1, GARNL3, GATAD2B, GDPD1, GHRH, GIGYF2, GIT2, GLB1L3, GMEB2, GNAO1, GNAZ, GOLGA7B, GPC5, GPC6, GPD2, GPM6A, GPR155, GPR21, GPR26, GPR27, GPR37L1, GPS1, GPX1, GRB14, GRIA1, GRID2IP, GRIK2, GRIK3, GRIN1, GRM5, GRM8, GSPT1, GTF2I, GTF3C2, H3-3B, HARS2, HCN1, HCN4, HDLBP, HECTD4, HERC1, HES7, HIVEP2, HLA-A, HLA-G, HNRNPA1, HOXB5, HOXB8, HOXC4, HOXC5, HOXD1, HOXD10, HOXD12, HOXD13, HPCAL1, HPD, HRAS, HRK, HS3ST4, HS6ST3, HSPA12A, HSPA2, HSPD1, HTR3A, HTR3B, HTT, ICA1, IFITM5, IFNK, IGF2BP1, IGLON5, IGSF21, IGSF9B, IMMP2L, INO80, INSYN1, INTS3, IPO5, IPO9, IQGAP1, IRX1, ISLR2, ITGB3, ITPKB, JAM3, JPH3, KANSL1, KAT6B, KBTBD2, KCNA4, KCNAB3, KCNB1, KCNB2, KCNG2, KCNH8, KCNIP4, KCNJ13, KCNJ3, KCNK18, KCNK4, KCNN3, KCNQ2, KCNQ3, KCTD16, KCTD17, KDM2B, KDM3A, KDM3B, KDM6B, KIAA1549L, KIF1A, KIF26B, KIF2A, KIF5A, KIF6, KIRREL3, KLC1, KLF7, KLK6, KMT2E, KNDC1, KPNB1, KSR2, L3MBTL3, LBHD2, LCNL1, LCOR, LCTL, LENEP, LEPR, LGI3, LHFPL3, LHX2, LIMK1, LINGO1, LMO3, LMO4, LMX1B, LRFN2, LRFN5, LRGUK, LRP1, LRP1B, LRP4, LRRC10B, LRRC55, LRRK2, LRRN3, LRRTM2, LRRTM4, LRTM2, LSAMP, LUZP2, LYNX1, MAGI2, MAML3, MANEAL, MAP2, MAP2K1, MAP2K2, MAP3K12, MAPK8IP1, MAPK8IP2, MAPKAP1, MAPRE1, MAPT, MARCHF1, MARF1, MARK2, MATK, MBD6, MBP, MCHR1, MCHR2, MDFIC2, MDGA1, MEF2C, MEGF11, MEIS2, MEIS3, MITF, MKRN1, MKRN2OS, MLC1, MLLT10, MNT, MOB3B, MOG, MORC2, MPPED2, MRTFA, MRTFB, MSANTD1, MSI1, MT1M, MT3, MTF1, MTURN, MVB12B, MYH10, MYH15, MYH9, MYO18A, MYO1D, MYRF, MYT1, NAA25, NAALADL2, NAV1, NAV2, NAV3, NCAM1, NCBP1, NCDN, NCKIPSD, NCOA5, NCS1, NDST3, NDST4, NEGR1, NELL1, NEO1, NFAT5, NFIA, NFIB, NFKB2, NGEF, NISCH, NKAIN2, NKAIN3, NKAIN4, NKX6-2, NLGN1, NNAT, NOL4, NOL4L, NOS1, NPAS1, NPAS3, NPB, NPBWR2, NPC1, NPEPPS, NPIPA5, NPIPA8, NPLOC4, NPM1, NPM2, NPTN, NPY, NPY5R, NR2F1, NR2F2, NR4A2, NRBP1, NRCAM, NREP, NRXN1, NSD3, NSMCE3, NSMF, NTM, NTRK3, NUFIP2, NUP205, NUS1, NXPH1, NXPH4, NYAP2, OC90, ODC1, OLFM1, OPCML, OPRL1, OR2H2, OSTN, OTP, OTX1, P2RX7, P2RY1, P4HB, PA2G4, PAFAH1B1, PAH, PAIP2B, PALS2, PANX2, PAQR9, PASK, PATJ, PAX3, PAX5, PAX6, PBRM1, PCBP2, PCDH17, PCDH9, PCDHA1, PCDHA10, PCDHA11, PCDHA12, PCDHA13, PCDHA2, PCDHA3, PCDHA4, PCDHA5, PCDHA6, PCDHA8, PCDHA9, PCDHAC1, PCDHAC2, PCDHB9, PCF11, PCIF1, PCLO, PDE1B, PDE1C, PDE8B, PDP1, PDZD8, PER1, PHF12, PHF2, PHF21A, PHLPP1, PHOX2B, PHRF1, PHYHIP, PIAS4, PIK3C3, PIRT, PITPNC1, PITPNM2, PITX3, PKN2, PLCL1, PLCL2, PLD5, PLEKHB1, PLEKHD1, PLXNA4, PLXNB2, PNISR, PNPLA7, POLR1A, POLR1B, POU3F1, POU3F2, POU3F3, POU4F1, PPFIA1, PPM1E, PPM1H, PPME1, PPP1R13B, PPP1R7, PPP3CA, PPP4R3A, PREPL, PREX1, PRICKLE1, PRKACB, PRKN, PRLHR, PROX1, PROX2, PRP4K, PRSS56, PSD, PSMD12, PSMD13, PTBP2, PTCH1, PTH2R, PTPN11, PTPRC, PTPRD, PTPRN2, PTPRT, PTPRZ1, PVALB, QDPR, QRICH1, QSER1, R3HDM2, RAB11A, RAB27B, RAB2A, RAB3B, RABGAP1, RAC1, RAC3, RAD51, RAF1, RALGPS1, RANBP17, RAP1GAP2, RAPGEF4, RAPGEF5, RARG, RASGRP1, RBFOX1, RBFOX3, RBM17, RBM26, RC3H2, RCOR1, RCOR2, REEP1, REEP2, RELCH, RERE, REV1, RFTN2, RFX3, RGS12, RGS7, RGS9, RHOBTB2, RIGI, RILPL1, RIMBP2, RNF157, RNF208, RNF8, RNFT2, ROBO2, RPH3A, RPL4, RPL6, RPL7, RPS6KA4, RPS6KA5, RPS6KL1, RSKR, RTN3, RTN4RL1, RTN4RL2, RUNX1T1, RXRA, SAE1, SALL1, SAMD10, SAPCD2, SARNP, SATB1, SBF1, SBNO1, SCAI, SCART1, SCIN, SCRN1, SEMA4D, SEMA6B, SENP6, SERBP1, SERTM1, SETD1B, SEZ6, SF3A3, SF3B1, SFMBT2, SFPQ, SGCZ, SGIP1, SGK2, SH3GLB1, SHANK2, SHANK3, SHC3, SHD, SHISA6, SHISA9, SHTN1, SIM1, SKIDA1, SLC12A5, SLC13A4, SLC15A5, SLC18A2, SLC25A12, SLC25A22, SLC2A13, SLC35F1, SLC39A12, SLC45A1, SLC4A10, SLC5A11, SLC6A5, SLC7A11, SLC7A5, SLC8A2, SLC9A9, SLIT1, SMG6, SNCA, SNORC, SNRK, SORCS3, SOX11, SOX5, SOX6, SP1, SP2, SP3, SP4, SP7, SP9, SPACA6, SPEN, SPINDOC, SPPL3, SPRED1, SPRN, SPTB, SRARP, SRC, SRPK2, SRRM3, SSRP1, ST18, ST8SIA1, STAB2, STAT1, STAU1, STH, STIP1, STK40, STMN3, STOML1, STRBP, STUM, STXBP5, SUFU, SUPT6H, SV2B, SVOP, SYCP2, SYN2, SYNDIG1L, SYNE1, SYT10, SYT7, TAF3, TAFA2, TAFA5, TAOK1, TAOK3, TBC1D5, TBR1, TBX21, TCF4, TCF7L2, TCFL5, TEK, TENM2, TENM3, TENT4B, TERF2, TFAP2B, TFAP2D, TFAP2E, TGFBR1, THRAP3, THSD7A, THSD7B, TJP1, TLE4, TLX3, TM9SF4, TMEM108, TMEM120B, TMEM178B, TMPRSS5, TOP1, TOPORS, TOR1A, TPRN, TRA2B, TRAF2, TRAF3, TRIM27, TRIM8, TRPV4, TSHZ3, TTC7B, TTLL7, TTYH3, U2SURP, UBAP2L, UBE2Q1, UBE3C, UGT8, UNK, USH2A, USP15, USP19, USP3, USP42, USP45, UTS2B, VAMP2, VAX1, VAX2, VSTM2L, VWA3A, VWC2L, WDR17, WDR5, WIPF3, WNK2, WNT8A, WT1, WWP1, XKR7, XPO7, YLPM1, YPEL4, YTHDF1, YTHDF3, YWHAG, ZBTB1, ZBTB16, ZBTB18, ZBTB20, ZC3H4, ZC3H7A, ZCCHC2, ZDHHC5, ZFHX3, ZFHX4, ZFP57, ZFR2, ZMYM4, ZMYM6, ZMYND8, ZNF236, ZNF365, ZNF423, ZNF445, ZNF512B, ZNF516, ZNF541, ZNF608, ZNF638, ZNF804A, ZNF821, ZNFX1, ZP2, ZWILCH

Column: NIHMS2048064-supplement-8.xlsx-A_SynGO_inputs-genelist_input; NIHMS2048064-supplement-11.xlsx-High-confidence_Gene_List-ENSID
Genes (220): ABCA13, AGBL1, ALDH2, ALG5, AMZ1, ANO10, ARB2A, ARHGAP15, ARID1B, ARL15, ASIC2, ASTN2, ATP8A2, AUTS2, AVL9, B4GALNT4, BLTP1, BMERB1, BPTF, BRD3, CACNA1C, CACNA1E, CACNA2D3, CACNB2, CADPS2, CALN1, CAMK1D, CBR3, CCDC178, CD40, CDH13, CDH18, CDH22, CDH9, CHCHD3, CHRNA4, CIRSR, CKS2, CNNM2, CNOT4, CNTN4, CNTN5, CNTNAP5, COP1, CPNE8, CSE1L, CSMD1, CTNNA3, CTTNBP2, CYP7B1, DCAF5, DCC, DGKB, DGKH, DLG2, DLST, DNAH11, DNAJB9, DOCK4, ELAVL2, ELAVL4, EMCN, ERBB4, ESR1, ESRRG, ETV1, ETV6, EXD3, EYS, FADS1, FANCL, FARS2, FBH1, FLOT2, FOXP1, FOXP2, FTO, FURIN, GABRB1, GIGYF2, GNAO1, GOPC, GPC5, GPC6, GPM6A, GPX1, GRM5, GRM8, GTF2IRD1, HTT, IRF4, KCNIP4, KCNMB2, KDELR2, KIF1A, KIRREL3, KLC1, LDB2, LIN28B, LINGO1, LINGO2, LMO3, LRGUK, LRMDA, LRP1B, LRRK2, LSAMP, LUZP2, MAD1L1, MAGI1, MAGI2, MAML3, MAPK11, MARCHF1, MEF2C, MEGF11, METTL16, METTL9, MGST1, MKRN1, MPHOSPH9, MYT1, NAA11, NAV1, NAV3, NBAS, NCS1, NDFIP2, NDST3, NFIA, NFXL1, NKAIN2, NOS1, NPAS3, NPM1, NRDC, NRXN1, NTM, NTRK3, NXPH1, NYAP2, OPA1, OPCML, OPN3, OSBP2, PACRG, PAX5, PCDH9, PCLO, PCMT1, PCYOX1L, PDE4B, PLCL2, PMFBP1, POFUT4, PPP3CC, PRKN, PSEN2, PTCH1, PTPRD, PTPRG, PTPRN2, RAB27B, RABGAP1, RAPGEF4, RBFOX1, RERE, RIMS3, ROBO2, RSPH14, RSRC1, SAMD3, SAMD5, SCAMP1, SDK1, SEMA6D, SETBP1, SFMBT2, SGCD, SGCZ, SHANK2, SHISA6, SHISA9, SLC25A12, SLC7A5, SMYD3, SNX29, SORCS3, SOX5, SOX6, SP4, SPPL3, ST8SIA1, STK24, SUFU, TANK, TCF4, TENM2, TENM3, THAP5, THRA, THSD7B, TMEM106B, TRMT61B, TSFM, TSPAN13, UBE3B, USH2A, ZBTB20, ZCCHC2, ZDHHC5, ZFHX3, ZFHX4, ZHX3, ZMIZ1, ZMYM4, ZMYND8, ZNF423, ZNF445, ZNF804A

Column: NIHMS2048064-supplement-8.xlsx-A_SynGO_inputs-gene_hgnc_id; NIHMS2048064-supplement-8.xlsx-A_SynGO_inputs-gene_symbol
Genes (47): BLTP1, CACNA1C, CACNA1E, CACNB2, CADPS2, CDH13, CDH9, CHRNA4, CNTN5, CTTNBP2, DCC, DGKB, DLG2, ELAVL2, ELAVL4, ERBB4, FLOT2, GABRB1, GPC6, GPM6A, GRM5, GRM8, HTT, LRRK2, MAGI1, MAGI2, NCS1, NOS1, NRXN1, NTRK3, PCLO, PPP3CC, PRKN, PSEN2, PTPRD, PTPRN2, RAB27B, RAPGEF4, RIMS3, SCAMP1, SHANK2, SHISA6, SHISA9, SORCS3, TENM2, TENM3, ZDHHC5

Column: NIHMS2048064-supplement-11.xlsx-High-confidence_Gene_List-Gene
Genes (221): ABCA13, AGBL1, ALDH2, ALG5, AMZ1, ANO10, ARB2A, ARHGAP15, ARID1B, ARL15, ASIC2, ASTN2, ATP8A2, AUTS2, AVL9, B4GALNT4, BLTP1, BMERB1, BPTF, BRD3, CACNA1C, CACNA1E, CACNA2D3, CACNB2, CADPS2, CALN1, CAMK1D, CBR3, CCDC178, CD40, CDH13, CDH18, CDH22, CDH9, CHCHD3, CHRNA4, CIRSR, CKS2, CNNM2, CNOT4, CNTN4, CNTN5, CNTNAP5, COP1, CPNE8, CSE1L, CSMD1, CTNNA3, CTTNBP2, CYP7B1, DCAF5, DCC, DGKB, DGKH, DLG2, DLST, DNAH11, DNAJB9, DOCK4, ELAVL2, ELAVL4, EMCN, ERBB4, ESR1, ESRRG, ETV1, ETV6, EXD3, EYS, FADS1, FANCL, FARS2, FBH1, FLOT2, FOXP1, FOXP2, FTO, FURIN, GABRB1, GALNT13, GIGYF2, GNAO1, GOPC, GPC5, GPC6, GPM6A, GPX1, GRM5, GRM8, GTF2IRD1, HTT, IRF4, KCNIP4, KCNMB2, KDELR2, KIF1A, KIRREL3, KLC1, LDB2, LIN28B, LINGO1, LINGO2, LMO3, LRGUK, LRMDA, LRP1B, LRRK2, LSAMP, LUZP2, MAD1L1, MAGI1, MAGI2, MAML3, MAPK11, MARCHF1, MEF2C, MEGF11, METTL16, METTL9, MGST1, MKRN1, MPHOSPH9, MYT1, NAA11, NAV1, NAV3, NBAS, NCS1, NDFIP2, NDST3, NFIA, NFXL1, NKAIN2, NOS1, NPAS3, NPM1, NRDC, NRXN1, NTM, NTRK3, NXPH1, NYAP2, OPA1, OPCML, OPN3, OSBP2, PACRG, PAX5, PCDH9, PCLO, PCMT1, PCYOX1L, PDE4B, PLCL2, PMFBP1, POFUT4, PPP3CC, PRKN, PSEN2, PTCH1, PTPRD, PTPRG, PTPRN2, RAB27B, RABGAP1, RAPGEF4, RBFOX1, RERE, RIMS3, ROBO2, RSPH14, RSRC1, SAMD3, SAMD5, SCAMP1, SDK1, SEMA6D, SETBP1, SFMBT2, SGCD, SGCZ, SHANK2, SHISA6, SHISA9, SLC25A12, SLC7A5, SMYD3, SNX29, SORCS3, SOX5, SOX6, SP4, SPPL3, ST8SIA1, STK24, SUFU, TANK, TCF4, TENM2, TENM3, THAP5, THRA, THSD7B, TMEM106B, TRMT61B, TSFM, TSPAN13, UBE3B, USH2A, ZBTB20, ZCCHC2, ZDHHC5, ZFHX3, ZFHX4, ZHX3, ZMIZ1, ZMYM4, ZMYND8, ZNF423, ZNF445, ZNF804A
